Paper: PMC4870140
Gene lists read by software from the paper's tables and supplementary files (Rummagene). Names were converted to human gene symbols, whatever the organism studied; row order is not kept.

Column: v1.xml-Table_2-Gene
Genes (9): BDNF, CRHR1, CRHR2, GAPDH, IL10, IL6, KITLG, NGF, NR3C2
